Source: Rummagene, which extracts columns of genes from supplementary tables. Genes are given as human symbols even where the study used another organism, and not in the table's order.

Genes (5): GAPDH NANOG POU5F1 SOX2 YAP1
Column: bctt-12-189.nxml--Gene
Caption: control samples. Each sample was tested in triplicates. The primers used are listed in (**Table 2**)  Primer Sequence for YAP1, NANOG, OCT4and SOX-2GAPDHYAP1NANOGOCT4SOX2

Paper: PMC7648157
